Paper: PMC6788433
Gene lists read by software from the paper's tables and supplementary files (Rummagene). Names were converted to human gene symbols, whatever the organism studied; row order is not kept.

Column: fimmu-10-02312.nxml--Primer
Caption: Primers were all synthesized by Isogen life Sciences and sequences used are listed in **Table 2**  Primer sequencesMC1RMC2RMC3RMC4RMC5RCCL2CXCL10IL-6IL-11GAPDHPolr2f18S
Genes (10): IL11, MC4R, MC1R, IL6, CCL2, CXCL10, MC5R, MC2R, MC3R, GAPDH
